Gene lists read by software from the paper's tables and supplementary files (Rummagene). Names were converted to human gene symbols, whatever the organism studied; row order is not kept.

Genes (2036): A2ML1, AACS, AADACL2, AADACL3, ABCA12, ABCA5, ABHD12B, ABHD17A, ABHD17C, ABHD5, ABHD6, ABI1, ABT1, ABTB3, ACAD9, ACCSL, ACER1, ACKR4, ACOX1, ACOX3, ACP7, ACSM6, ACTBL2, ACVR1B, ACVR2A, ADAM15, ADAP2, ADAT3, ADCK2, ADGRF4, ADGRG1, ADGRG6, ADIPOR1, ADK, ADM, ADNP2, ADORA2B, ADPRS, ADRB2, ADSS2, ADTRP, AEBP2, AFDN, AFG2B, AFTPH, AGA, AGFG2, AGO4, AHDC1, AHNAK, AHNAK2, AJUBA, AK7, AKT1S1, ALDH16A1, ALDH3A2, ALDH3B2, ALG6, ALKBH2, ALOX12, ALOX12B, ALOX15B, ALOXE3, ALS2CL, ALX1, ALX4, AMBRA1, ANGPTL5, ANKFN1, ANKK1, ANKLE2, ANKRD13A, ANKRD16, ANKRD22, ANKRD35, ANKRD50, ANO1, ANO10, ANO8, ANO9, ANXA2, ANXA9, AP1B1, AP1M2, AP4E1, AP5Z1, APCDD1, APH1A, APLF, APPL2, APRT, APTX, AQP3, AQP5, AQR, ARAP2, ARF5, ARF6, ARFGAP2, ARG1, ARHGAP30, ARHGAP32, ARHGAP40, ARHGEF19, ARHGEF28, ARHGEF35, ARHGEF37, ARHGEF4, ARHGEF5, ARID1B, ARID2, ARIH1, ARL15, ARL4A, ARL4C, ARL4D, ARL5A, ARL6IP6, ARL8B, ARPC2, ASAP3, ASB6, ASCL2, ASCL4, ASIP, ASPHD2, ASPRV1, ASTL, ATAD2B, ATG101, ATG16L2, ATG2A, ATG2B, ATG4D, ATG7, ATG9B, ATL2, ATP10B, ATP10D, ATP11B, ATP12A, ATP13A5, ATP1B3, ATP2C2, ATP5MGL, ATP6V0A2, ATP6V0A4, ATP6V1B1, ATP6V1C2, ATXN3, ATXN7L1, AUTS2, AVPI1, AXIN1, B3GALT4, B3GNT4, B4GALNT3, B4GALT4, BACH1, BACH2, BAG1, BAIAP2, BAIAP2L1, BARD1, BARX2, BAZ1A, BBC3, BBOX1, BCKDK, BCL10, BCL11A, BCL11B, BCL2L10, BEST2, BHLHE40, BICD2, BICDL1, BICDL2, BLMH, BLOC1S3, BMAL2, BMP2, BMP7, BNC1, BNIPL, BOC, BORCS6, BPIFC, BRD1, BRD4, BRMS1, BSPRY, BTAF1, BTBD16, BTC, BTF3, BTG1, BTG3, C10orf95, C14orf93, C15orf62, C19orf33, C1QTNF12, C1QTNF9B, C1orf116, C1orf210, C1orf74, C2CD4D, C3orf52, C5orf46, C6orf132, C6orf15, C6orf47, CA12, CA13, CA6, CALCOCO1, CALHM4, CALML3, CALML5, CAMSAP3, CAPG, CAPN1, CAPN15, CAPNS2, CAPZA1, CARD14, CARD18, CASP14, CASP2, CAST, CASZ1, CBLC, CBR3, CBX4, CCDC12, CCDC137, CCDC186, CCDC6, CCDC9, CCER2, CCL27, CCN6, CCND1, CCNF, CCR3, CD109, CD164L2, CD1A, CD1B, CD1E, CD207, CD276, CD44, CD55, CD82, CD9, CDC42BPG, CDCA4, CDCA7, CDCA7L, CDCP1, CDH1, CDH3, CDHR1, CDK12, CDK2, CDK6, CDK7, CDKN2B, CDS1, CDSN, CDYL, CEACAM19, CEBPA, CELSR1, CELSR2, CENPP, CENPT, CEP170B, CERS3, CERS4, CES4A, CES5A, CGB5, CGB7, CGB8, CGN, CHAF1A, CHD8, CHIC2, CHMP4C, CHP2, CHRNA9, CIART, CITED4, CKAP2, CKAP4, CLCA2, CLDN1, CLDN16, CLDN23, CLDN4, CLDN8, CLEC2A, CLEC2B, CLIC1, CLIC3, CLINT1, CLMB, CLN8, CLPX, CLTB, CMA1, CMIP, CMKLR2, CMTM6, CNFN, CNGA1, CNKSR1, CNOT12, CNOT2, CNOT6L, CNTNAP3, COASY, COL17A1, COL1A1, COL7A1, COMP, COP1, COPG2, COQ2, COQ4, CORO2A, COXFA4L2, CPA3, CPA4, CPEB2, CRABP2, CRACR2A, CRB3, CRCT1, CREG1, CROT, CRY2, CRYBG1, CRYBG2, CSNK1A1, CSNK1E, CSNK2A2, CSNK2B, CST6, CSTPP1, CTDP1, CTDSPL, CTHRC1, CTNNBIP1, CTNND1, CTSG, CTSK, CTSV, CTTNBP2NL, CWH43, CXADR, CXCL14, CYB561, CYB561D1, CYB5R1, CYB5R2, CYP26B1, CYP27C1, CYP2R1, CYP2W1, CYP39A1, CYP3A5, CYP4F12, CYP4F22, CYSRT1, D2HGDH, DAAM1, DACT2, DAGLB, DAPL1, DAPP1, DBI, DBP, DCAF15, DCAF4, DCD, DCST1, DCST2, DCT, DDB2, DDI2, DDR1, DDX19B, DDX28, DDX31, DDX49, DEDD2, DEF6, DEFB1, DEGS1, DEGS2, DENND2C, DENND4C, DGAT2, DGCR2, DGKA, DHCR24, DHCR7, DHRS1, DHX15, DHX32, DHX8, DIAPH1, DIP2B, DIS3L2, DKK1, DKK2, DLG5, DLGAP4, DLK2, DLL1, DLX3, DLX4, DLX5, DMKN, DNASE1L2, DNM2, DNMBP, DNMT3B, DOK4, DR1, DSC1, DSC3, DSG1, DSG3, DSG4, DSP, DST, DTX2, DUOX1, DUOXA1, DUS2, DUS3L, DUSP1, DUSP11, DUSP7, DVL2, DYNC1LI1, DYNLL1, DZIP1L, E2F2, E4F1, EAPP, EBPL, EDAR, EDARADD, EDDM13, EDN2, EEF1B2, EEF1G, EEF2K, EFL1, EFNA1, EFNA3, EFNA4, EFNA5, EFS, EGFR, EGLN3, EGR3, EHF, EI24, EIF1AD, EIF3B, EIF3D, EIF3F, EIF3L, EIF4A3, EIF4EBP3, EIF4G1, EIF5A, EIF5AL1, EIF6, ELF1, ELK4, ELL3, ELMO3, ELMOD1, ELOVL1, ELOVL3, ELOVL4, ELOVL6, ELOVL7, EMB, EML2, EML4, EMP2, EN1, ENDOU, EPG5, EPHA1, EPHA2, EPHB3, EPHB4, EPHB6, EPHX3, EPN2, EPN3, EPS8L1, EPS8L2, ERBB2, ERBB3, ERCC5, ERCC6, EREG, ERP29, ESPN, ESRP1, ESRP2, ESYT3, ETF1, ETS2, ETV3, ETV4, ETV6, ETV7, EVA1C, EVPL, EVPLL, EXOC6B, EXOSC5, EXOSC7, EXPH5, EZH2, EZR, F10, F11R, F2R, F2RL1, F2RL2, FAABTP, FABP5, FABP9, FADS6, FAF2, FAM110A, FAM110C, FAM117B, FAM135A, FAM13A, FAM174A, FAM180B, FAM25A, FAM25G, FAM43A, FAM89A, FANCE, FARP2, FBL, FBRS, FBXL8, FBXO27, FBXO28, FBXO42, FBXO45, FBXO46, FBXO48, FBXW10B, FBXW7, FBXW9, FCER1A, FCHO1, FCHSD1, FDXACB1, FERMT1, FGD6, FGF11, FGF22, FGFBP1, FGFR2, FGFR3, FHDC1, FHIP1A, FKBP9, FKBPL, FLAD1, FLG, FLG2, FMN1, FOSL2, FOXI1, FOXJ2, FOXN1, FOXN3, FOXQ1, FRAT2, FRMD4B, FRMD6, FRMD8, FRMPD1, FRRS1, FST, FSTL4, FURIN, FUT5, FXYD3, FZD10, FZD6, GABRP, GAL3ST4, GALNT1, GAN, GAPVD1, GAR1, GAREM1, GAS2L1, GATA3, GATAD2A, GCSAM, GEMIN4, GFUS, GGCT, GGH, GGT6, GID8, GIPC1, GJA1, GJB3, GJB4, GJB5, GJB6, GLB1L3, GLI3, GLOD4, GLTP, GM2A, GMNN, GNA15, GNAI1, GNAI3, GNB1L, GNB2, GNB4, GNG12, GOLGA2, GP1BA, GPATCH3, GPBP1L1, GPC1, GPC2, GPLD1, GPNMB, GPR12, GPR157, GPR68, GPR87, GPRC5D, GPRIN2, GPSM2, GRAMD1C, GRB7, GRHL1, GRHL2, GRHL3, GRIP1, GRTP1, GRWD1, GSDMA, GSDMC, GSTA3, GSTA4, GSTO2, GSTP1, GTF2F2, GTF2IRD1, GTF3C1, GTF3C2, GTF3C4, GTPBP3, H1-0, H1-10, H2AC21, H2BC21, H3-3B, H6PD, HACL2, HAL, HBP1, HCAR2, HDAC3, HDAC5, HDGF, HEATR5B, HECA, HECTD3, HELT, HEPHL1, HES1, HES2, HES5, HIP1R, HIVEP1, HIVEP3, HK1, HLA-DQB2, HMG20B, HMGA1, HMGCR, HMGCS1, HNRNPAB, HOMER2, HOOK1, HOPX, HOXA1, HOXA7, HOXA9, HOXB1, HOXC10, HOXC11, HOXC12, HOXC13, HOXC4, HOXC6, HOXC9, HPGD, HPS4, HPSE, HR, HRAS, HS3ST6, HSBP1L1, HSD11B2, HSD17B8, HUNK, HYAL4, ICOSLG, ID4, IDE, IER2, IER5, IFFO2, IFNL2, IFNLR1, IGFL2, IGFL3, IGSF22, IGSF3, IGSF9, IL17C, IL17RC, IL17RE, IL18, IL1RAP, IL20, IL20RA, IL20RB, IL22RA1, IL22RA2, IL31RA, IL34, IL36B, IL36G, IL36R, IL36RN, IL37, IL38, IL7, IMP3, IMPA2, IMPDH2, INAVA, INKA1, INO80D, INTS5, IP6K2, IPMK, IPPK, IQANK1, IRF2BP2, IRF6, IRX1, IRX2, IRX3, IRX4, IRX5, IRX6, ISM1, ITGA2, ITGB4, ITGB5, ITPKC, ITPR2, ITPR3, ITPRID1, ITPRID2, ITPRIP, IVL, IVNS1ABP, JAG1, JAG2, JARID2, JMJD7, JUP, KANSL1, KAT6A, KATNB1, KCNJ14, KCNK5, KCNK6, KCNK7, KCNN4, KCTD1, KCTD11, KCTD15, KCTD5, KDF1, KDM2A, KDM2B, KDM3A, KDM4A, KDM5A, KDM5B, KDM7A, KDSR, KIAA1671, KICS2, KIF13B, KIF22, KIFC3, KLC3, KLF10, KLF11, KLF3, KLF4, KLF5, KLF6, KLHL18, KLHL25, KLK10, KLK11, KLK14, KLK5, KLK7, KLK8, KLK9, KLRF2, KLRG2, KMT2B, KMT5A, KPLCE, KPRP, KREMEN1, KREMEN2, KRT1, KRT10, KRT14, KRT15, KRT16, KRT17, KRT2, KRT23, KRT25, KRT26, KRT27, KRT28, KRT31, KRT32, KRT33A, KRT33B, KRT34, KRT35, KRT36, KRT37, KRT38, KRT39, KRT40, KRT5, KRT6B, KRT71, KRT72, KRT73, KRT74, KRT75, KRT77, KRT78, KRT79, KRT80, KRT81, KRT82, KRT83, KRT84, KRT85, KRT86, KRT9, KRTAP1-1, KRTAP1-3, KRTAP1-4, KRTAP1-5, KRTAP10-1, KRTAP10-10, KRTAP10-11, KRTAP10-12, KRTAP10-2, KRTAP10-3, KRTAP10-4, KRTAP10-5, KRTAP10-6, KRTAP10-8, KRTAP10-9, KRTAP11-1, KRTAP12-1, KRTAP12-2, KRTAP12-3, KRTAP12-4, KRTAP13-1, KRTAP13-2, KRTAP16-1, KRTAP17-1, KRTAP19-1, KRTAP19-3, KRTAP19-4, KRTAP19-5, KRTAP19-6, KRTAP19-7, KRTAP2-1, KRTAP2-2, KRTAP2-3, KRTAP2-4, KRTAP20-1, KRTAP20-2, KRTAP21-2, KRTAP23-1, KRTAP24-1, KRTAP26-1, KRTAP29-1, KRTAP3-1, KRTAP3-2, KRTAP3-3, KRTAP4-1, KRTAP4-11, KRTAP4-12, KRTAP4-2, KRTAP4-3, KRTAP4-4, KRTAP4-5, KRTAP4-6, KRTAP4-7, KRTAP4-8, KRTAP4-9, KRTAP5-10, KRTAP5-11, KRTAP5-3, KRTAP5-4, KRTAP5-5, KRTAP5-6, KRTAP5-7, KRTAP5-8, KRTAP6-1, KRTAP8-1, KRTAP9-1, KRTAP9-2, KRTAP9-3, KRTAP9-4, KRTAP9-6, KRTAP9-7, KRTAP9-8, KRTAP9-9, KRTDAP, KY, L2HGDH, L3MBTL4, LAD1, LAMA3, LAMB3, LAMB4, LAMC2, LAMC3, LAMP1, LAMTOR4, LARGE2, LCE1A, LCE1B, LCE1C, LCE1D, LCE1E, LCE1F, LCE2A, LCE2B, LCE2C, LCE2D, LCE3C, LCE3D, LCE3E, LCE4A, LCE5A, LCE6A, LDAF1, LDB1, LDLRAD3, LEO1, LFNG, LGALS3, LGALS7, LGALS7B, LGALSL, LHFPL7, LIG1, LIMK2, LINS1, LIPK, LIPM, LIPN, LLGL2, LMNA, LMO1, LMX1B, LONRF1, LORICRIN, LPAR3, LPAR5, LPIN3, LRATD1, LRBA, LRIG2, LRIG3, LRIT2, LRP4, LRRC1, LRRC15, LRRC8E, LRRK1, LRSAM1, LSG1, LSR, LTB4R, LTB4R2, LTBR, LTO1, LY6D, LY6G5B, LY6G6C, LY6G6D, LYG2, LYPD3, LYPD5, LYPD6B, LYPLA1, LYSMD4, LYST, MAB21L3, MAB21L4, MACC1, MAD1L1, MAF, MAFB, MAL2, MALT1, MAML3, MAN1B1, MAP3K1, MAP3K6, MAP4K5, MAPK13, MAPK6, MAPK7, MARCHF3, MARK2, MARVELD2, MAS1L, MAST4, MASTL, MATN4, MB21D2, MBD2, MBOAT2, MBTD1, MCC, MCM4, MCM9, MCUR1, MDFI, MDM4, MED13L, MED6, MED8, MEGF6, MELTF, METRNL, METTL8, MFAP2, MFSD2A, MFSD6, MGME1, MGST2, MICALL1, MIDEAS, MIER2, MINK1, MIPEP, MLANA, MMP14, MMP2, MMP27, MMP7, MMS19, MNMIP1, MOB2, MOSPD3, MOV10, MPIG6B, MPP7, MPST, MPZL3, MREG, MRGPRX1, MRGPRX2, MRGPRX4, MRM3, MROH6, MRPL23, MS4A2, MST1R, MSX2, MT1X, MT4, MTA2, MTMR3, MTSS1, MUC15, MUCL1, MVB12A, MVK, MYBBP1A, MYC, MYCBP2, MYCL, MYEOV, MYH14, MYO1E, MYO5B, MYOF, N4BP1, N4BP3, NAA25, NAB1, NAPRT, NAT10, NBEAL2, NCCRP1, NCK1, NDE1, NDEL1, NDFIP2, NDRG1, NECAP2, NECTIN1, NECTIN4, NEIL3, NELFA, NEMP1, NEO1, NEU2, NFAT5, NFE2L2, NFE2L3, NFKBIA, NFKBIZ, NFRKB, NFX1, NHLRC1, NHSL1, NHSL3, NIPAL1, NIPAL2, NIPAL4, NKIRAS2, NKPD1, NLRC5, NLRP10, NLRX1, NMNAT3, NMU, NOA1, NOB1, NOC2L, NOD2, NOL3, NOL6, NOM1, NOP14, NOP53, NOTCH1, NOTCH2, NOTCH3, NOTUM, NPAS1, NPAS2, NPW, NPY4R, NR1D1, NR2C2AP, NRARP, NSFL1C, NSG1, NTF4, NUAK2, NUDT1, NUDT19, NUDT8, NVL, NXPH4, NYNRIN, OBP2A, OBP2B, OCA2, OCLN, OCM2, OLFM2, OR10A3, OR10H2, OR1J4, OR2A7, OR2AE1, OR5P2, OR5P3, OR7A5, OR7C1, OR9I1, OSBP, OSBPL2, OSBPL3, OSBPL6, OSTF1, OTOP1, OTOP3, OTUB2, OTULIN, OTX1, OVGP1, OVOL1, OVOL2, OXGR1, P2RX7, P2RY1, P2RY11, PA2G4, PABPC1, PAK4, PALB2, PANK1, PAQR7, PARD3, PARD6G, PARG, PAX1, PAX3, PCDH1, PCF11, PCGF3, PCYT1A, PDCD11, PDCD4, PDK1, PDLIM2, PDLIM4, PDZK1IP1, PEDS1, PER1, PER2, PERP, PES1, PEX1, PEX39, PEX7, PGAP1, PGAP2, PGAP3, PGLS, PGLYRP3, PGLYRP4, PGM2, PGRMC2, PHACTR4, PHAF1, PHETA1, PHGDH, PHLDB3, PHRF1, PI16, PIAS3, PIGC, PIGL, PIGN, PIK3C2B, PIK3C2G, PIK3CB, PIK3IP1, PIM1, PIM3, PINX1, PIP5KL1, PITPNA, PKP1, PKP3, PLA2G2E, PLA2G2F, PLA2G3, PLA2G4A, PLA2G4B, PLA2G4D, PLA2G4E, PLA2G4F, PLA2R1, PLAGL1, PLCH2, PLD1, PLD2, PLEK2, PLEKHA1, PLEKHF2, PLEKHG5, PLEKHM1, PLEKHN1, PLET1, PLIN3, PLK2, PLK3, PLLP, PLPP2, PLPP6, PLXDC2, PM20D1, PMEL, PMS2, PMVK, PNLIPRP3, PNPLA1, PNPLA3, PNPLA5, PNPLA7, POFUT3, POGLUT1, POLH, POLR1D, POLR2A, POLR3B, POP7, POSTN, POU2F3, POU3F1, POU5F1B, PPDPF, PPFIA3, PPFIBP2, PPL, PPP1R13L, PPP1R14B, PPP1R14C, PPP2R2A, PPP2R3A, PPP4C, PPP4R3A, PPRC1, PPT2, PRB1, PRB2, PRB4, PRC1, PRDM1, PREP, PRG2, PRKCH, PRKD2, PRODH, PROM2, PROSER1, PRPF6, PRR12, PRR9, PRRG2, PRRG4, PRRX2, PRSS12, PRSS8, PSAPL1, PSD4, PSEN1, PSG2, PSG4, PSG5, PSMG3, PSORS1C1, PSORS1C2, PTBP1, PTBP3, PTGES, PTGS1, PTK6, PTK7, PTPN13, PTPN14, PTPN21, PTPN3, PTPRF, PUS7, PUSL1, PXMP4, PYCARD, PYDC1, PYM1, QARS1, QRICH1, QSER1, R3HCC1L, RAB11A, RAB11FIP1, RAB14, RAB25, RAB27B, RAB35, RAB38, RAB3D, RAB40C, RAB44, RABEP2, RACK1, RAD18, RAD23B, RAD9A, RAET1E, RAET1L, RALBP1, RALGDS, RALGPS2, RAMAC, RANGAP1, RAPGEFL1, RARG, RARS1, RASAL1, RASGEF1B, RASGRP1, RASSF7, RBBP8NL, RBBP9, RCC2, RCE1, RCOR1, RDH12, RDH13, REELD1, REEP4, REL, RELCH, RETREG3, RFC2, RFWD3, RFX7, RGS12, RHBDF2, RHBDL2, RHBG, RHOD, RHOT1, RHOV, RHPN2, RIN1, RIN2, RIOK3, RIPK1, RIPK2, RIPK4, RLF, RLIG1, RMI2, RNASE7, RNASEK, RND3, RNF126, RNF135, RNF144B, RNF152, RNF168, RNF222, RNF223, RNF225, RNF39, RNF43, RNH1, RNPEP, ROBO1, RORA, RORC, RP1L1, RPL10A, RPL11, RPL12, RPL13, RPL13A, RPL14, RPL18, RPL18A, RPL19, RPL21, RPL23, RPL23A, RPL27, RPL27A, RPL28, RPL29, RPL3, RPL30, RPL32, RPL35, RPL36, RPL37, RPL37A, RPL4, RPL41, RPL6, RPL7, RPL7A, RPL8, RPLP0, RPLP1, RPLP2, RPS10, RPS11, RPS12, RPS13, RPS14, RPS15, RPS15A, RPS16, RPS18, RPS19, RPS2, RPS20, RPS21, RPS23, RPS27, RPS28, RPS29, RPS3, RPS3A, RPS5, RPS6, RPS6KB2, RPS7, RPS8, RPS9, RPSA, RPTN, RRAGC, RREB1, RRM1, RRP1, RSPO1, RTCB, RTL10, RTN4RL1, RUMY1, RXRA, S100A14, S100A16, S100A3, S1PR5, SACK1B, SACK1C, SACK1F, SACK1G, SACK1H, SAPCD1, SAPCD2, SBSN, SCAF4, SCAMP2, SCAMP3, SCEL, SCGB1D2, SCGB2A2, SCGB2B2, SCNN1A, SCNN1B, SCNN1G, SCRIB, SCYL3, SDC1, SDC4, SDCBP2, SDR16C5, SDR42E1, SDR9C7, SEC14L6, SELENOI, SEMA3F, SEMA4A, SEMA4B, SERBP1, SERHL2, SERINC2, SERPINA12, SERPINA9, SERPINB10, SERPINB12, SERPINB2, SERPINB5, SERPINB7, SERPINB8, SERTAD2, SERTAD4, SF3A2, SF3B3, SFN, SFRP1, SFT2D2, SGMS1, SGPL1, SGPP2, SH2D3A, SH3BP1, SH3BP2, SH3BP4, SH3GL1, SH3GLB2, SH3PXD2B, SH3RF2, SH3YL1, SHB, SHPK, SIAH2, SIK1, SINHCAF, SIPA1L3, SIRT7, SLC10A6, SLC12A2, SLC15A1, SLC16A10, SLC16A11, SLC22A15, SLC22A23, SLC25A13, SLC26A5, SLC27A4, SLC28A3, SLC2A1, SLC30A1, SLC31A1, SLC31A2, SLC35A4, SLC35D4, SLC35E1, SLC35F2, SLC35F6, SLC37A2, SLC38A2, SLC39A2, SLC39A6, SLC44A5, SLC45A2, SLC46A2, SLC49A4, SLC52A1, SLC61A1, SLC6A2, SLC6A9, SLC71A2, SLC7A1, SLCO3A1, SLCO4A1, SLURP1, SMAD1, SMAGP, SMARCA4, SMARCC1, SMARCD2, SMCO2, SMIM5, SMPD1, SMPD2, SMPD3, SMPDL3A, SMURF1, SNAI2, SNRPB, SNX21, SOSTDC1, SOWAHC, SOX15, SOX21, SOX7, SP1, SP5, SP6, SP8, SPAG1, SPINK5, SPINT1, SPINT2, SPINT3, SPNS2, SPPL3, SPRR1B, SPRR2B, SPRR2E, SPRR2G, SPRR4, SPSB3, SPTBN2, SPTLC1, SPTLC3, SPTSSB, SQLE, SRD5A1, SRMS, SRP72, SRPK1, SSH3, ST14, ST3GAL6, ST6GALNAC2, STAC2, STAP2, STARD5, STK24, STRN, STX19, STX4, STX5, STXBP5, SUFU, SULT1E1, SULT2B1, SUSD2, SYNE2, SYT8, SYTL1, TACC2, TACSTD2, TAF4B, TAGLN2, TAMM41, TANC1, TAP1, TAS1R2, TAS2R60, TBC1D10A, TBC1D2, TBC1D22A, TBC1D22B, TBC1D32, TBC1D8, TBL3, TCAF2, TCF19, TCF20, TCHH, TCHHL1, TCHP, TCP11L2, TEAD3, TEC, TECR, TEN1, TENT5B, TESK2, TET2, TET3, TEX264, TFAP2A, TFAP2B, TFAP2C, TFAP4, TFCP2L1, TGFA, TGFBI, TGFBRAP1, TGIF1, TGM1, TGM5, TGM6, THADA, THBD, THEM5, TICAM1, TINCR, TIPE3, TLCD1, TLCD3A, TLE3, TM7SF2, TM9SF4, TMED3, TMEM102, TMEM115, TMEM116, TMEM117, TMEM131, TMEM134, TMEM147, TMEM154, TMEM168, TMEM179B, TMEM184A, TMEM203, TMEM213, TMEM237, TMEM238, TMEM254, TMEM40, TMEM41A, TMEM43, TMEM45A, TMEM45B, TMEM54, TMEM63B, TMEM79, TMEM86A, TMEM87A, TMPPE, TMPRSS11F, TMPRSS13, TMPRSS7, TMTC3, TNFRSF10A, TNFRSF18, TNFRSF19, TNK1, TNKS2, TNS4, TOB1, TOM1, TOP1MT, TOP6BL, TP53, TP53AIP1, TP53RK, TP63, TP73, TPPP3, TPRA1, TPRG1, TPSAB1, TPSD1, TRADD, TRAF3IP2, TRAF7, TRAFD1, TRAPPC6A, TREX1, TRIAP1, TRIM10, TRIM16, TRIM29, TRIM35, TRIM48, TRIM62, TRIM7, TRIT1, TRMT44, TRPM1, TRPM4, TRPS1, TRPV3, TRPV4, TRPV6, TRRAP, TSLIG3C, TSNARE1, TSPAN14, TSPO, TTC22, TTC39B, TTC39C, TTLL12, TTPAL, TUBA1C, TUBA4A, TUFT1, TULP1, TUT7, TWIST1, TWIST2, TYR, TYRP1, TYSND1, UBA52, UBAC2, UBAP2, UBN2, UBOX5, UBTD1, UCHL3, UCN2, UEVLD, UGCG, UGT3A2, ULK1, ULK3, UMPS, UNC45A, UNC93A, UNG, UNK, UPK1A, UQCC4, USH1G, UTP15, UTP18, UTP25, VAMP8, VANGL1, VANGL2, VAT1, VAV3, VDR, VMA22, VPS13D, VPS25, VPS26B, VPS33B, VPS36, VPS37C, VPS4B, VPS51, VSIG10L, VSIG8, VWA2, VWA5A, WAPL, WDFY2, WDR26, WDR43, WDR46, WDR47, WDR55, WDR74, WDR81, WEE1, WFDC10B, WFDC12, WFDC13, WFDC3, WFDC5, WIPI2, WNT16, WNT2B, WNT3, WNT3A, WNT4, WNT7B, XCR1, XPC, XPNPEP1, XPO5, XXYLT1, YOD1, YRDC, YTHDF2, ZBTB22, ZBTB24, ZBTB43, ZBTB5, ZBTB7B, ZBTB7C, ZC3H12A, ZC3H6, ZC3HAV1L, ZDHHC12, ZDHHC13, ZDHHC3, ZDHHC5, ZFP36L1, ZFP36L2, ZFP64, ZFYVE1, ZKSCAN1, ZMYND19, ZNF121, ZNF16, ZNF212, ZNF217, ZNF250, ZNF256, ZNF273, ZNF282, ZNF284, ZNF296, ZNF317, ZNF324B, ZNF385A, ZNF395, ZNF398, ZNF408, ZNF410, ZNF416, ZNF436, ZNF440, ZNF524, ZNF526, ZNF530, ZNF543, ZNF561, ZNF57, ZNF574, ZNF581, ZNF584, ZNF587B, ZNF598, ZNF652, ZNF662, ZNF675, ZNF700, ZNF703, ZNF706, ZNF707, ZNF710, ZNF717, ZNF726, ZNF749, ZNF750, ZNF770, ZNF777, ZNF786, ZNF800, ZNF837, ZSCAN22, ZSCAN25, ZSCAN4, ZSWIM4, ZW10, ZXDC
Column: 41467_2020_20087_MOESM11_ESM.xlsx-Supplementary_Data_8B-FinucaneSEG_Skin_Sun_Exposed_Lower_leg
Caption: S-LDSC. We determined that the non-coding annotations retained the bulk of the overall signals (**8**)  Supplementary Dataset 8

Paper: PMC7721881 (part 41 of 81)
